Source: Rummagene, which extracts columns of genes from supplementary tables. Genes are given as human symbols even where the study used another organism, and not in the table's order.

Genes (23): BSG, CIMAP1A, CIMIP4, DPEP3, EQTN, KLHL8, LY6K, LYPD3, ODF4, PHLDB3, PICK1, PINLYP, PLAUR, PRSS21, PRSS37, PRSS55, PSCA, PSPC1, SPACA4, SPATA19, TEX12, TEX54, VAMP3
Column: fonc-12-892043.nxml--Gene_ID
Caption: these databases, we defined the TEX101 interactome as the genes and proteins listed in **Table 1**  List of TEX101 interacting components, as well as the databases the genes or proteins were taken from. Summary of gene function was retrieved from GenecardsBSGDPEP3EQTNLY6KLYPD3PLAURSPACA4VAMP3PSCAPHLDB3PSPC1PINLYPTEX12TEX33ODF3ODF4PRSS37PRSS55PICK1AC010970.2KLHL8PRSS21ADAM5TEX54SPATA19

Paper: PMC9237224
